Paper: PMC12360985
Gene lists read by software from the paper's tables and supplementary files (Rummagene). Names were converted to human gene symbols, whatever the organism studied; row order is not kept.

Column: 125_2025_6472_MOESM1_ESM.pdf-3-Biomarker
Genes (30): AXIN1 CCL20 CXCL6 CD244 GDNF ADA CSF1 CXCL1 FGF19 CCL28 CD40 CD8A CCL25 CX3CL1 CCL23 CXCL9 EIF4EBP1 S100A12 CXCL11 CCL19 CD6 CD5 CST5 CCL3 DNER CXCL10 HGF CDCP1 CXCL5 CCL4

Column: 125_2025_6472_MOESM1_ESM.pdf-3-Gene_symbol
Genes (39): CDCP1 CST5 CXCL11 ADA CCL4 EIF4EBP1 CXCL1 AXIN1 FLT3LG S100A12 GDNF ARTN CD40 CCL28 CCL23 CSF1 CXCL9 CXCL6 FGF19 FGF5 CCL3 CXCL5 FGF21 NGF CXCL10 CASP8 CX3CL1 DNER IFNG CD6 CCL19 FGF23 CCL11 CD244 CCL25 CD8A CD5 HGF CCL20

Column: 125_2025_6472_MOESM1_ESM.pdf-4-Unnamed_1
Genes (25): IL6 OSM CD274 IL2 MMP10 IL10RB IL17C SIRT2 CCL13 SULT1A1 CCL7 IL10 KITLG IL7 IL17A IL18 CCL8 LIFR TNFRSF11B CCL2 STAMBP NTF3 IL2RB SLAMF1 IL12B

Column: 125_2025_6472_MOESM1_ESM.pdf-4-Unnamed_7
Genes (43): IL10RB SIRT2 LIFR CCL2 IL20 IL10RA IL20RA OSM IL10 CCL8 MMP10 NTF3 CCL13 IL13 SLAMF1 IL6 IL1A CXCL8 LIF IL7 STAMBP IL22RA1 IL33 SULT1A1 TNFRSF11B NRTN IL4 IL5 IL18R1 TGFA IL17C CD274 IL2 IL17A MMP1 IL15RA IL24 IL12B CCL7 TGFB1 IL2RB KITLG IL18

Column: 125_2025_6472_MOESM1_ESM.pdf-5-TNFα
Genes (5): TNFSF12 TNFSF14 TNFRSF9 TNFSF10 TNFSF11

Column: 125_2025_6472_MOESM1_ESM.pdf-5-TNF
Genes (9): PLAU TNFSF14 TSLP TNFSF10 TNFSF11 TNFSF12 LTA TNFRSF9 VEGFA

Column: 125_2025_6472_MOESM1_ESM.pdf-8-Biomarkers
Genes (37): GDNF IL7 CD6 CSF1 CX3CL1 CCL23 EIF4EBP1 IL17A IL18 HGF IL2RB CXCL10 CCL19 CDCP1 CCL4 IL12B CCL20 IL10 CXCL9 FGF19 CXCL6 S100A12 CCL25 CD8A CXCL5 IL17C CST5 DNER CXCL1 CXCL11 IL10RB CD244 CD40 CD5 IL6 ADA CCL28

Column: 125_2025_6472_MOESM1_ESM.pdf-9-LAP_TGFβ1
Genes (20): TNFSF11 LIFR MMP10 TNFSF10 OSM KITLG SULT1A1 SIRT2 CCL7 CCL2 SLAMF1 STAMBP TNFRSF9 CCL13 TNFSF12 TNFRSF11B NTF3 TNFSF14 CCL8 CD274

Column: 125_2025_6472_MOESM1_ESM.pdf-11-Unnamed_0; 125_2025_6472_MOESM1_ESM.pdf-15-Unnamed_0; 125_2025_6472_MOESM1_ESM.pdf-17-Unnamed_0; 125_2025_6472_MOESM1_ESM.pdf-19-Unnamed_0; 125_2025_6472_MOESM1_ESM.pdf-21-Unnamed_0
Genes (31): CXCL10 CCL19 CCL4 CCL28 CXCL9 CXCL5 FGF19 CD40 HGF CD5 CDCP1 GDNF CX3CL1 DNER IL2RB S100A12 IL6 EIF4EBP1 CST5 CD6 CCL20 CXCL1 CXCL6 CD8A CSF1 CD244 CCL23 ADA CCL25 CXCL11 IL7

Column: 125_2025_6472_MOESM1_ESM.pdf-12-IL-8; 125_2025_6472_MOESM1_ESM.pdf-16-IL-8; 125_2025_6472_MOESM1_ESM.pdf-18-IL-8; 125_2025_6472_MOESM1_ESM.pdf-20-IL-8; 125_2025_6472_MOESM1_ESM.pdf-22-IL-8
Genes (26): KITLG IL18 TNFSF10 MMP10 CCL2 NTF3 IL17C STAMBP CCL7 IL12B IL10RB LIFR TNFRSF11B CCL8 IL10 TNFSF12 OSM IL17A SULT1A1 TNFSF14 CD274 CCL13 SLAMF1 TNFSF11 SIRT2 TNFRSF9

Column: 125_2025_6472_MOESM1_ESM.pdf-13-Unnamed_0
Genes (32): CD244 GDNF FGF19 CD5 CXCL6 CCL23 CCL20 CST5 ADA S100A12 DNER CCL19 CCL25 IL7 CXCL10 CX3CL1 CD40 IL2RB CXCL5 CD6 HGF EIF4EBP1 CD8A IL10 CXCL1 CSF1 CCL4 IL6 CXCL11 CCL28 CXCL9 CDCP1

Column: 125_2025_6472_MOESM1_ESM.pdf-14-IL-10RA
Genes (25): TNFSF10 CCL8 CD274 IL17A IL12B SULT1A1 TNFRSF9 TNFSF14 SLAMF1 IL18 OSM CCL13 CCL2 SIRT2 CCL7 MMP10 LIFR TNFSF12 TNFRSF11B IL17C KITLG STAMBP TNFSF11 NTF3 IL10RB
